Paper: PMC7226156
Gene lists read by software from the paper's tables and supplementary files (Rummagene). Names were converted to human gene symbols, whatever the organism studied; row order is not kept.

Column: cancers-12-00928.nxml--Gene
Caption: as fluorochrome, as already described [45]. Sequences of oligonucleotide primers used were reported in **Table 3**  Sequences of oligonucleotide primers for qRT-PCRΒ-ACTINSF-1CTNNBIP1DKK1MYCCSOX17TCF7WISP1
Genes (7): DKK1 MYC NR5A1 TCF7 SOX17 CTNNBIP1 CCN4
